Paper: PMC3522730
Source: Rummagene, which extracts columns of genes from supplementary tables. Genes are given as human symbols even where the study used another organism, and not in the table's order.

Column: pone.0051680.s001.xlsx-SuppTable1-Unnamed_1
Caption: to test for association with risk of advanced prostate cancer included 320 tagging SNPs (**Table S1**)  Description of the 320 single nucleotide polymorphisms analyzed. A1: Minor (rarer) allele; A2: Other (frequent) allele; A1A1: Rarer homozygous genotype; A1A2: Heterozygous genotype; A2A2: Frequent homozygous genotype; MAF: Minor allele frequency; PHardy-Weinberg: Hardy-Weinberg proportion adequacy test (chi-square test).(XLSX)  Click here for additional data file
Genes (43): IFNG, IL18R1, IKBKB, TLR3, IL12RB1, CHUK, IL1B, RNASEL, TLR5, IL12A, IL12RB2, NFKBIA, IFNGR2, MSR1, IL4, IL1RN, IL10, IL13, OAS2, IL23A, IL6R, EIF2AK2, SELENOS, TGFBR2, RELA, IL12B, TLR4, MT-CO2, TGFB1, TLR1, CXCL8, TLR2, MIF, IL17A, NFKB1, IFNGR1, TLR10, TLR6, IL5, TGFBR1, IL18, IL2, OAS1
